Paper: PMC10979456
Gene lists read by software from the paper's tables and supplementary files (Rummagene). Names were converted to human gene symbols, whatever the organism studied; row order is not kept.

Column: ja3c12629_si_003.xlsx-Table_S3-Gene_names
Genes (1168): INPPL1, PACSIN2, ZW10, METTL2B, ELOA, SMARCAD1, ACAT2, CTNND1, OCRL, RALY, RPL14, RPS23, SEPTIN11, U2AF1, SETD3, NDRG3, NELFE, PKM, THOC2, AK1, ANXA7, PAF1, LIN28B, LARP4, PSME1, PSMC6, RNMT, METTL1, RAB1A, SEC31A, HCFC1, KRR1, PRMT1, PELP1, GPHN, NELFA, EXOC6, DYNC1LI2, NUMA1, VBP1, DTYMK, RNPS1, RSL1D1, DDX19A, EXOSC2, SURF6, PRP4K, SEC61B, G6PD, FTO, SFPQ, SRSF9, EIF4EBP1, HNRNPA3, ACIN1, VTA1, RNF114, YTHDC1, RPL28, EIF3E, SZT2, SRP19, ETF1, TRAPPC8, KRI1, DNM1L, TPD52, XRCC6, GNL1, HDLBP, SNRNP70, DDX17, PFN1, GALK1, KARS1, POLR2C, NT5DC1, RPL36, NSF, ELAVL1, BRIX1, CUL3, SAP18, MARCKS, RPS8, SPAG9, RBM4, EIF3L, SRRM2, EXOSC8, TP53RK, RPL15, UBE2N, RBM25, LRRC47, GOLGA4, PCNA, IQGAP1, GRWD1, DCK, WDR59, SRSF10, ZFR, VAC14, THUMPD1, PSMA5, WDTC1, ATP6V1A, SRP54, RPL19, ASCC3, SKIC2, RPL31, LRBA, WRNIP1, SF3B6, RPL13, GANAB, PYM1, CCDC117, XPO5, OBI1, CNOT2, KIF1A, CNBP, MDN1, AFDN, SRRT, XPNPEP1, EXOSC3, MBNL1, NTMT1, RPL23, PSMD1, HSPA4, SON, PGLS, MCM7, RBM10, NUP205, IMPA1, MAP2K1, RNASEH2A, ARMC6, KPNA2, EHD1, NCBP3, ARL3, CLUH, RAB1B, RPL18, CLASP2, PFDN5, SYMPK, SNX2, NUP93, RPS19, SNRPD2, RPS4X, TIPRL, DNAJC7, NCAPH, ATXN2L, PHF5A, EXOSC1, VPS51, RANGAP1, SNX3, QKI, DDX5, FYCO1, RPS29, ATXN2, FXR1, SEPTIN7, MTHFD1, CARM1, ZC3H14, HNRNPAB, SF3A3, NCAPG, RPL6, EIF3F, UGGT1, RCN2, PRRC2A, RUVBL2, SSBP1, SNRNP200, TFRC, RANBP3, R3HCC1L, VAMP8, CAPN2, FIP1L1, PDCD2L, YWHAZ, RRBP1, PRKCSH, CACYBP, SRP72, STX7, PRPF4, MBD3, NPLOC4, LIG1, DUS1L, MYH10, NAE1, SCYL1, XRCC5, HSP90AB1, CLTB, PSME2, RPS27, APRT, PFKL, WASF2, ELAC2, P4HA1, HNRNPU, PRMT5, RPL35A, TUBB6, TCOF1, MATR3, STK3, RPS25, PRKAR2A, DHX29, RBM39, GMPS, EIF3D, BCAS2, TLN1, MCM3, CANX, EIF4ENIF1, RTCB, SH3GLB2, SEC23IP, EIF5B, STRAP, PRPSAP2, SRSF4, RPA1, USP10, MCM2, PFAS, RAD50, TAF15, TRMT112, TBC1D4, GET3, NIFK, TYMS, TRIM33, SUPT6H, RRM1, API5, RPS12, COPS2, EEF2, NAA50, AAR2, SAMHD1, CPSF6, EIF3M, IPO9, SF1, NECAP2, GTF2F1, SPAST, HAGH, NCBP2, SND1, RBBP7, BZW1, POLD1, CDC37, EIF4E3, SRSF1, GMPPA, CKAP4, LTN1, PM20D2, POLR2B, PSMF1, CTPS1, DDX39B, GTF2I, MVK, SNX5, ATP2A2, VPS26B, SF3B2, PHF6, PPM1G, HNRNPD, NOB1, EIF2B4, EIF4G3, CCT4, H1-10, MSH6, RPS5, FARSB, YWHAB, GART, REPIN1, RPLP1, SF3B1, TP53, TPD52L2, SLK, YWHAH, CPSF3, ALDH7A1, CCDC124, TRIM25, PRKCD, AASDHPPT, ENO1, SLFN11, HMGCS1, POLD3, DVL2, DICER1, CRABP2, PLRG1, KIF11, REPS1, LLGL1, GID8, DDX42, GTPBP4, TRMT2A, RFC2, SNX12, SYAP1, RPL5, CCDC6, PFKP, PPM1F, CD180, USP9X, CLTC, UBR5, CTR9, HAUS8, MID1, RPS18, ILF2, ARAF, DDX20, PSMA7, NEK9, ZYX, SEPTIN9, BCAP31, LTV1, GAPVD1, PRDX2, FOXK1, NUCLEOLIN, MYEF2, HSP90B1, ATXN10, THRAP3, DDX41, NUDCD2, SMC1A, SMU1, BYSL, TIA1, FKBP4, MORF4L2, ATP6V1H, P4HA2, FLII, EIF2B1, COPB2, MAT2B, WARS1, PRIM1, ELOC, HGH1, DARS1, DUT, CAD, ISY1, SNRPA1, CTNNBL1, ANXA1, DSP, IARS1, FERMT2, EIF2B2, DHX15, RPL7, HAT1, PSMC3, PSMC1, TBCE, ARCN1, UPF1, EXOSC5, MSI2, TLE3, RECQL, UBLCP1, SRSF5, TNPO1, LRRC40, ADRM1, CDC123, YWHAQ, ACTN4, GEMIN2, TCERG1, HSPA8, HSPA2, LSM4, CXXC1, TUBB4B, EEF1B2, IRF2BP2, PRRC2B, PLIN3, UCHL5, ACLY, TBCA, TBCB, DHX9, CNOT12, FAU, EWSR1, ARHGEF18, CEP170, CPSF7, RPL35, VAMP3, LYAR, FEN1, SUB1, SYNCRIP, RBM26, EIF3B, CPNE1, MOV10, BUB3, RPS21, EIF4G2, SUMO1, SNRPE, IPO7, MAT2A, TSR1, FKBP15, DNAJA1, RPAP3, DDX1, USP19, PEF1, NUP50, SEC24C, AP2M1, ROCK2, IGF2BP2, PCM1, DCTPP1, KHDRBS1, CIAPIN1, CCT6A, BABAM1, EIF2AK2, CDC42, DDX56, PRKRA, DYNC1H1, EEFSEC, POLR1C, MSH2, CSTF2, HGS, SF3A1, GINS3, ATP6V1E1, PRPF6, YBX3, CDK9, WDR33, RPS16, FMR1, PSMD12, CUL1, PPAT, AIMP2, NHLRC2, RAN, SAE1, BAX, PAK1, ABCE1, TMA16, PRRC1, DHX36, ACTR1A, STRN4, ZC3H11A, IGF2BP1, NOC2L, KIF3A, DRG1, RAVER1, GIGYF2, AP3B1, RBM15B, MAPK3, RPS2, PRKDC, PSMC4, DDX50, RPRD1B, DDX23, PFKM, PARN, MCM4, GEMIN5, POLR3A, YTHDF2, PSPC1, RPL23A, CCAR2, PPA1, GALNT2, BTF3, USO1, RANBP2, PRPF40A, PIK3C3, DDX6, PSMD2, ADAR, UBA3, RPL27, IGF2R, WBP11, PSMD4, G3BP1, OTUB1, MYBBP1A, ZPR1, ARIH1, PRPSAP1, RPS3A, U2SURP, MEPCE, WNK1, CLTA, PES1, DRG2, CCDC8, HEATR3, NACA, EEF1G, DDI2, SMC3, AAK1, ARFGAP2, ADSS2, ABCF1, TUBB4A, RPL18A, FAM114A2, AQR, SNX1, RPL29, DCP1A, UMPS, RPL3, PELO, TRIM28, MRE11, RPS7, PDS5A, GPS1, PSMD6, AHCY, RBM12, AK2, PDLIM5, PAK2, AMOT, VIM, FXR2, VPS35, POP1, POLA1, TUT4, GOLGA2, SRSF11, SART3, MFAP1, HSPB1, SKIC3, RPL22, RBMX, EIF3G, ACACA, CSDE1, BASP1, VCL, COPZ1, PDLIM1, SRSF6, NCKAP1, CARS1, CNOT9, HNRNPA2B1, CASC3, PTPN11, MCM5, RAB5B, HNRNPH2, CAND2, TSLIG3B, SCAF1, PPP4R3A, RPL32, BZW2, HUWE1, SNX27, RPL21, UCK2, PRDX1, RPS6, PRPF3, RRP12, CSK, EIF3H, CIAO2B, SART1, EIF3A, COPA, NAA15, ATP6V1B2, PNN, NTPCR, CHAF1B, RFC4, CLASP1, PSMD8, RPS27A, VAT1, MAP1B, UBA1, CAND1, BLVRA, RPS15, PSME3, EEF1A2, CIP2A, CHERP, PRRC2C, PRPF19, LARP1B, DNAJA2, GEMIN4, NONO, ZNF787, HNRNPL, DCAF1, RPL38, DNAAF5, AHSA1, PLOD1, STAU1, RACK1, PPP1R7, SNRPC, COPS7A, ANKHD1, SRSF2, ABI2, KLC1, FKBP5, PSMD3, RIOK1, BPNT1, TUBB8, ILK, GFPT1, RPA2, YWHAE, DNAJB1, UBE2O, RPS11, RPL27A, DPYSL5, TXN, HNRNPDL, C1orf35, CPNE3, LCP1, ACSL1, ADD3, SAR1A, RTF1, UPP1, EDC4, SSB, PITPNB, HSPA4L, LARP4B, EXOSC6, RAB7A, H1-2, NUDT21, ARHGDIA, UGDH, COPS3, CCNA2, SCAMP1, EIF4B, DHX30, RPS9, PHAX, CCT3, RPA3, MAPRE1, PRPF31, EIF6, RPL34, PLOD2, DPYSL3, NSUN2, DDX46, PANK4, STIP1, IRF2BP1, PRPS2, FAM50A, ATL2, EIF2S2, IRS4, RBM8A, YBX1, TFIP11, UBE2K, CPSF1, CDK2, POLDIP3, EIF4EBP2, TFG, LUC7L2, CSE1L, PPIG, HDDC2, ZNRD2, CDC73, ARFIP1, MAPK1, SNX9, CCAR1, RPS6KA1, CDC5L, EIF2B3, EIF2A, HECTD1, SUPT5H, POLR2K, CTBP2, GPRASP2, HSPA5, ZRANB2, SAMD4B, NCAPG2, FKBP3, RPL12, RBM14, H1-4, MAP7D1, RPL37, COPB1, NUFIP2, TIMM13, FUS, DNM2, ZNF326, SCAMP3, UFD1, TTC4, TXNDC5, RTRAF, STMN2, NUDT12, CAPRIN1, RNF40, XAB2, GNL3, PRPF8, RPS14, CPSF2, PLS3, RPS20, UROD, ATG3, PGM1, UGP2, DNAJC10, STAU2, SNW1, HNRNPC, PSMC5, RPL4, PPIL2, CIAO1, SMC4, SPATS2L, TUBB, AP3S1, TCP1, COBLL1, CNOT1, FUBP3, CYB5R3, MYH9, EBNA1BP2, POLR3E, DPYSL2, PFDN6, RPS3, PTGES3, HOOK1, ILF3, EIF4E, PA2G4, U2AF2, RBM15, COPS8, FNBP4, IK, PCMT1, LARP1, RABGAP1, EEF1D, NAP1L4, RPS13, EXOSC10, RBM3, CNOT3, HBS1L, EIF3K, PDCD4, DAZAP1, HTATSF1, CWC15, TRA2A, ZCCHC8, ANXA11, ASNS, MEA1, RPSA, EIF4A1, BCLAF1, PRPS1, SH3GLB1, KIF5B, AKR7A2, HNRNPA0, MRTO4, IST1, HNRNPR, LUC7L3, P4HB, PSMC2, PHGDH, RAB3GAP1, LARP7, DRAP1, NUP214, ZC3H4, USP7, RHOA, SNX6, AIMP1, USP11, PGD, CSTF3, PSMD7, PFN2, RECQL5, ABCF2, PABPN1, SRRM1, PTBP1, PCNP, RPS24, RBM27, ZC3HAV1, NMT1, CPD, CNN3, TAGLN2, CCT7, LYPLA2, AP1G1, CAP1, COLGALT1, SNRPA, EIF3J, PLEC, GSK3A, KPNA6, TUBB2B, DIS3, ALDH16A1, EFTUD2, PCIF1, TTLL12, PAPSS2, CTSD, CKB, COPG1, RTN4, SRSF3, TRA2B, PLOD3, POLR2A, GBF1, IPO5, FUBP1, KHSRP, TPR, MAP2K2, PPP4R2, AHNAK, PDIA6, RPL24, CMTR1, CD2BP2, RADX, RPL8, RANBP1, TRIP13, SAFB, MED1, MAPRE2, PABPC4, XPO1, POLR1G, SH3GL1, PCBP2, OLA1, HNRNPF, NAA10, EIF4A3, KPNB1, UBE2Q1, HNRNPK, ERP44, COG2, GLRX3, AP3D1, TSN, PPP2R5D, COPG2, UBA2, PUF60, SRPRB, ERP29, MAGED2, CBR1, PPP2R1A, DPY30, RPL30, VPS4A, SF3A2, NCBP1, RPL9, SNRPB2, BAG2, STAT3, UBE2M, RUVBL1, PAPOLA, WDHD1, CLINT1, EPRS1, NELFB, GTPBP1, QRICH1, TXLNA, RARS1, WDR26, LDHB, ACOT7, RPL7A, BTF3L4, CCT2, AARS1, RBM42, FKBP10, PBDC1, CCDC22, HNRNPH3, NAP1L1, EPPK1, PSMD14, RPL37A, TIMELESS, RPL11, KIF2A, NSFL1C, CHTOP, HSPD1, VARS1, SRSF7, HNRNPUL1, SRPK1, MGMT, PAICS, SCRIB, PKN1, GOLGB1, FARSA, MYL6, NANS, FAM120A, GPN1, CIRBP, YARS1, ZC3H18, SRSF12, ELP1, HNRNPM, DNPH1, PDCD6IP, PYGB, SEC16A, DIAPH1, CCDC88A, OSBP, PGAM1, CAPZB, EIF4G1, FASN, ESYT1, RILPL1, PARP1, CHD4, RAB5C, RANBP9, DHX38, IGF2BP3, UBAP2L, ERO1A, RPS28, MAP4, PRKCA, UBA5, S100A11, SMC2, RPLP2, CAPZA1, KRT18, PUM1, CKAP5, COPS4, KPNA1, CCT5, CNDP2, KCTD12, PDCD6, ACTR2, EXOSC9, TRIO, SRP68, BID, PAIP1, DDX24, ACTG1, EIF3I, MYH14, NDRG1, UBA52, HSD17B4, SLTM, MTREX, VCP, PSMD13, RAB6A, RPS17, SF3B3, RPS15A, ZC3H15, SERBP1, NPM1, YTHDF3, UBR4, C19orf53, TARBP2, VPS45, XRN2, SBF1, CMSS1, NUDC, MLF2, SRP14, DYNC1LI1, DYNC1I2, ALYREF, HYOU1, EDC3, HNRNPH1, EIF2S1, GAPDH, NCAPD2, G3BP2, H4C1, REEP5, AIP, RPRD1A, BOP1, KDM3B, TWF1, HPRT1, RPL10, PCBP1, SAFB2, RNASEH2B, SERPINH1, C8orf33, OGFR, MACF1, DIMT1, DCPS, MCM6, C11orf98, CCT8, RNH1, GCN1, PGM3, HSP90AA1, UNC45A, MARCKSL1, UFL1, SEC23A, KLC2, RNF213, LARS1, PRKAA2, PAK4, RPE, SNRPD1, PSMD11, TES, P3H1, SLX9, RPL10A, DCTN2, SDSL, CHORDC1, MCMBP, PAFAH1B3, EML4, USP5
